Gene lists read by software from the paper's tables and supplementary files (Rummagene). Names were converted to human gene symbols, whatever the organism studied; row order is not kept.

Genes (10): ACTA2, AQP2, CALB1, CLCNKA, FOXI1, LRP2, NPHS2, PECAM1, SLC12A1, SLC12A3
Column: pone.0359878.s001.xlsx-Sheet1-Unnamed_2

Paper: PMC13652244
